Paper: PMC11967829
Source: Rummagene, which extracts columns of genes from supplementary tables. Genes are given as human symbols even where the study used another organism, and not in the table's order.

Column: ADVS-12-2410058-s001.docx-3-Name
Genes (14): ACTB, CHFR, DTX1, DTX2, DTX3, DTX4, HUWE1, NUDT13, PARG, PARP1, PARP2, PKM, RNF146, TRIP12

Column: ADVS-12-2410058-s001.docx-4-Gene
Genes (27): ACSM3, ACSS3, ACTB, ALDOA, ANKDD1B, CLYBL, COX4I2, DBT, DHX32, ENOSF1, GCOM1, HK2, LDHA, LDHAL6B, MMUT, MSS51, MTERF1, MYOM2, NUDT13, PDK1, PKM, PYROXD2, RBFA, SLC25A21, SLC2A1, TUBGCP2, YPEL3

Column: ADVS-12-2410058-s002.xls-Sheet1-Cluster_3
Genes (699): ABCC3, ABCD4, ABCG1, ABL1, ABR, ACAD8, ACBD4, ACSM3, ACSS3, ACTMAP, ACVR1B, ADAM28, ADAMTS13, ADAMTS8, ADGRE1, ADH4, ADH6, ADM, ADORA2A, ADPRHL1, ADPRM, AGA, AGO1, AGPAT1, AGR3, AK3, ALDH3A2, ALPK1, ANAPC16, ANG, ANKDD1B, ANKFY1, ANO7, APH1B, APOBEC3C, APOBEC3D, APOBEC3G, APOL4, APPL1, ARB2A, ARFIP1, ARHGAP24, ARHGAP28, ARHGAP32, ARHGAP4, ARHGEF37, ARIH1, ARL15, ARMCX4, ARNT, ARNT2, ASH1L, ASH2L, ATF2, ATF7, ATG2B, ATM, ATOH1, ATP12A, ATP9B, ATXN3, B3GNT6, BBS7, BCL2L10, BCO1, BICRAL, BLNK, BMF, BOD1L1, BORCS8, BSDC1, BTBD7, BTD, BTN3A2, C11orf71, C21orf58, C2CD5, C2orf42, C3orf62, C4B, C4orf36, C5orf63, CACNB2, CALHM6, CAPN9, CARD16, CARD8, CARF, CASP6, CAST, CASZ1, CBFA2T2, CBFA2T3, CCDC112, CCDC25, CCDC28A, CCNG1, CCNG2, CCNT2, CD164, CD6, CD74, CDADC1, CDC14B, CDHR1, CELF2, CELF6, CEP70, CGGBP1, CGNL1, CHIC1, CHRM1, CHRNA7, CIRBP, CLC, CLCA1, CLCN3, CLEC12A, CLYBL, CNOT4, COL11A2, COL4A5, COL4A6, COLEC11, COMMD3, COQ4, COX10, COX4I2, CREB1, CREB3L1, CRIM1, CRIPT, CTAGE15, CTC1, CTDP1, CTDSPL2, CYB561D1, CYB5A, CYP26B1, CYP2U1, CYP3A5, DACT2, DAPK2, DBT, DCDC2, DCTN2, DDO, DDX17, DDX60L, DEMA1, DERL3, DGLUCY, DHRS7, DHX32, DLEC1, DMAC2L, DMAP1, DRGX, DUSP19, DUSP22, DYRK1A, DZIP1L, ECPAS, EDF1, EEF1AKMT2, EFL1, EGLN3, EIF1B, ELF2, ELL3, EMB, EMC7, ENOSF1, ENPP3, ENTPD4, ERAP1, ERC1, ERCC5, ERMAP, ETFRF1, EZH1, F8, FAM120B, FAM13A, FAM149A, FAM149B1, FAM174B, FAM177B, FAM184B, FAM193A, FAM3D, FANK1, FASLG, FBXL20, FBXO25, FCER1G, FCHSD1, FERMT3, FES, FGF13, FICD, FIG4, FKBP11, FKBP15, FMC1-LUC7L2, FNDC3A, FOLR3, FOSL2, FOXA1, FOXO4, FOXP1, FRYL, FUT3, FUT6, GAB2, GABARAP, GABARAPL1, GAK, GAL3ST4, GALC, GALNT5, GANC, GAREM1, GATA2, GATB, GBP2, GCC2, GCNA, GCNT4, GCOM1, GDNF, GFI1, GHRL, GIMAP2, GIT2, GLIS3, GNPTG, GOLPH3L, GPHN, GPR107, GPR160, GPRC5C, GPSM3, GSDMB, GSTK1, GTF2IRD2B, GUCY2C, GZMK, HBA1, HBA2, HBB, HBP1, HDAC5, HDHD2, HERC2, HES5, HHAT, HIF1AN, HIGD2A, HIPK2, HLA-DRA, HLA-DRB1, HLA-E, HLA-F, HMBOX1, HMGXB4, HNF1B, HSFX1, ICAM2, IFNAR1, IL13RA1, IL15, IL21R, ING4, INPP5K, INSC, IP6K2, IQGAP1, IRAG1, IRF2, ITPR2, IZUMO4, KBTBD3, KCNH6, KCNJ12, KDM4A, KDM8, KLHDC7A, KLHL24, KLK15, KLK4, KRABD1, KRABD2, KSR2, LANCL2, LAPTM4A, LARP1B, LDHAL6B, LEFTY2, LGALS8, LGALS9, LIMCH1, LIMD1, LNPEP, LPIN2, LRCH3, LRGUK, LRMDA, LRRC28, MAML3, MAN2C1, MAP1LC3A, MAP2K5, MAP3K2, MAPRE2, MARF1, MAST4, MBD6, MBNL2, MCM9, MED13L, MGLL, MGST1, MIA2, MINDY3, MKRN1, MMUT, MNX1, MR1, MROH7, MSS51, MTERF1, MTFR1L, MTMR3, MTNR1A, MUC2, MUC5B, MXD4, MYBPC1, MYOCD, MYOM2, NAGK, NAPG, NAPSA, NBR1, NCOA2, NEIL1, NEURL1, NFAM1, NFIA, NFIC, NFKB1, NGLY1, NKG7, NOL12, NPFF, NR1D2, NR1H2, NR2C2, NSD1, NSUN7, NTN4, NUAK2, NUDT13, NWD1, OAZ2, OCEL1, OGA, OR2A7, ORAI3, OS9, PAN3, PARP8, PATJ, PAX8, PBXIP1, PCDHA4, PCDHA5, PCDHA7, PCDHA9, PCDHGA3, PCDHGA9, PCDHGB1, PCDHGB4, PCDHGB5, PCDHGB6, PCDHGB7, PCF11, PCGF3, PCLO, PDLIM1, PDXDC1, PEX11B, PEX11G, PGRMC2, PHF1, PHF12, PHF21A, PHF3, PHKA2, PHLPP1, PIAS2, PIERCE2, PIK3R1, PIM2, PKIG, PLA2G4A, PLA2G4C, PLA2G4F, PLAGL1, PLAT, PLD1, PLEK, PLEKHF1, PLEKHH1, PNISR, PNRC1, POLR2A, POMT1, POU5F2, PPIP5K1, PPP1R21, PPP1R36, PPP1R3G, PRAC1, PRDM11, PRKCQ, PRKD2, PRKN, PRKX, PRMT2, PRMT2IP, PROM1, PSAP, PSD4, PTER, PTGDR, PTGER2, PTGR3, PTGS1, PTPRB, PTPRN2, PTTG2, PWWP3B, PYROXD2, RAB11A, RAB26, RAB40B, RAB5B, RABL2A, RAI2, RAP1GAP2, RASSF6, RBFA, RBM43, REL, REP15, RETNLB, REV1, REV3L, RGMB, RGPD5, RGS9, RIMKLB, RIMS3, RNASE4, RNF122, RNF130, RNF144B, RNF167, RNLS, RORC, RPS23, RSBN1L, RSPH3, RSPRY1, RSRP1, S1PR4, SAMTOR, SARAF, SARM1, SAT2, SCN1B, SCN3A, SDS, SDSL, SEC11A, SEC31B, SEC63, SELENOW, SELL, SEMA4A, SENP8, SEPSECS, SERF1A, SERF2, SETDB2-PHF11, SGCB, SGMS2, SGSM3, SH2D1A, SH3BGRL, SHISA9, SIDT1, SIMC1, SLC16A5, SLC24A3, SLC25A21, SLC26A5, SLC35A1, SLC35B3, SLC35E2B, SLC35F5, SLC35G2, SLC38A4, SLC40A1, SLC5A8, SLC67A2, SLF2, SMAD2, SMIM31, SNAP23, SNX33, SORBS2, SORL1, SOS1, SPAG16, SPAG7, SPATA6, SPATA9, SPDEF, SPG11, SPIC, SPPL2B, SPRED1, SPRY3, SRGAP3, SS18, ST3GAL4, ST3GAL5, ST6GALNAC1, STMP1, STOM, STPG2, STX8, STXBP5, SUMF1, SVIL, SYT17, TANC2, TAPBPL, TATDN3, TBC1D1, TBC1D15, TBC1D25, TBC1D2B, TBC1D32, TBC1D8B, TCEAL8, TCF7L2, TCIRG1, TDRD3, TEKTIP1, TFF3, THAP6, TIAL1, TIMD4, TIRAP, TJP1, TLE5, TM9SF3, TMC4, TMEM176A, TMEM219, TMEM225B, TMEM242, TMEM254, TMEM268, TMEM80, TMX3, TNFAIP8, TNFRSF11A, TNFRSF14, TNFSF13, TNFSF18, TP53I11, TRAF1, TRAF3IP2, TRAM2, TRERF1, TRIM23, TRIM38, TRIM6, TRIOBP, TRIQK, TRPA1, TSHZ1, TSLP, TSPAN12, TSPAN18, TSPAN8, TSPYL1, TSTD2, TTC21A, TUT7, TXN2, TXNDC16, TYRP1, UBE3A, UBE3B, UBQLN2, UBQLNL, UBR2, UCP2, UFL1, USP19, USP20, USP4, USP8, VMA22, VPS13A, VPS36, VPS39, VSTM5, VWA5A, WAC, WASF2, WDFY3, WDR13, WDTC1, WFDC1, WIPI1, WNK4, WWP1, XKR8, YPEL3, ZBED1, ZBED11, ZBTB22, ZBTB26, ZBTB3, ZBTB34, ZC3H14, ZC3H6, ZC4H2, ZDHHC23, ZFC3H1, ZFHX3, ZFP14, ZFP2, ZFP62, ZFYVE1, ZKSCAN3, ZKSCAN4, ZKSCAN7, ZKSCAN8, ZNF134, ZNF141, ZNF181, ZNF223, ZNF225, ZNF229, ZNF230, ZNF235, ZNF25, ZNF26, ZNF280D, ZNF285, ZNF287, ZNF345, ZNF397, ZNF429, ZNF436, ZNF45, ZNF461, ZNF480, ZNF490, ZNF510, ZNF512, ZNF513, ZNF550, ZNF552, ZNF573, ZNF583, ZNF585A, ZNF595, ZNF605, ZNF700, ZNF708, ZNF709, ZNF774, ZNF784, ZNF790, ZNF805, ZNF83, ZNF836, ZRANB1, ZXDA, ZZZ3
